Paper: PMC9704963
Gene lists read by software from the paper's tables and supplementary files (Rummagene). Names were converted to human gene symbols, whatever the organism studied; row order is not kept.

Column: medi-101-e31747-s001.xls-Sheet1-RPL8
Genes (239): SLC40A1, PGD, HELLS, EIF2AK4, GCH1, UBC, ALOX15, ALOX5, EGFR, IREB2, MYB, STEAP3, ATG16L1, NOS2, HAMP, ULK1, CHMP6, ALOXE3, PSAT1, DDIT3, STAT3, CDKN1A, FTL, TGFBR1, TSC22D3, RGS4, HRAS, NNMT, NGB, SRXN1, IL6, MAP1LC3A, PANX1, SETD1B, EIF2S1, PHKG2, HSPB1, GDF15, SQSTM1, CXCL2, BACH1, EMC2, LURAP1L, HSF1, PCK2, SP1, HSD17B11, FANCD2, NFE2L2, ATM, NF2, FBXW7, PTGS2, TNFAIP3, SLC1A5, ENPP2, AURKA, ATG5, DPP4, CYBB, CDKN2A, PRDX6, MTOR, GCLC, YY1AP1, RELA, MAPK3, SAT1, ATG3, ATP6V1G2, TFR2, GABARAPL2, TFRC, MAPK14, EPAS1, ASNS, HILPDA, DRD4, DUSP1, DUOX2, MIOX, FTMT, HERPUD1, ALB, TMBIM4, ATF4, HMGB1, ANO6, MAPK9, TF, TXNRD1, AKR1C1, PEBP1, SRC, ACSF2, BMAL1, GPX4, NFS1, CARS1, HMOX1, ACO1, GPX2, SLC2A6, DUOX1, IDH1, ACSL3, SLC2A14, TP63, TUBE1, ARRDC3, TRIB3, BAP1, HBA1, SLC2A1, HAVCR1, NOX5, ELAVL1, ATF3, KLHL24, CHAC1, PIK3CA, SNX4, ZEB1, ALOX12, CDO1, HIF1A, ZFP36, ALOX12B, TFAP2C, PRKAA1, SOCS1, RIPK1, GPT2, SESN2, ACSL4, SCP2, MAP3K5, ATG4D, TP53, PLIN4, FTH1, SLC2A12, LPCAT3, MT1G, SLC38A1, BECN1, GLS2, OXSR1, WIPI1, TLR4, JDP2, ACVR1B, SLC3A2, NCF2, RB1, ATG13, JUN, TXNIP, MUC1, MAPK1, PRKAA2, CHMP5, BNIP3, CA9, HNF4A, VDAC2, PLIN2, SELENOS, VEGFA, MAFG, NCOA4, KEAP1, CEBPG, ATP5MC3, FH, MAPK8, MT3, BID, AIFM2, DDIT4, LONP1, G6PD, GABPB1, AKR1C2, WIPI2, NQO1, NOX1, CISD1, LPIN1, ULK2, ABCC1, CS, RRM2, ISCU, GOT1, YWHAE, KRAS, AGPAT3, AKR1C3, ALOX15B, IFNG, ANGPTL7, ZFP69B, NRAS, SIRT1, SLC2A8, CD44, OTUB1, NOX4, SLC7A11, MTDH, FLT3, SLC7A5, ATG7, ZNF419, EGLN2, PRDX1, IL33, CAV1, LAMP2, GABARAPL1, SLC1A4, CISD2, PML, SCD, STMN1, BRD4, VLDLR, PROM2, XBP1, SLC2A3, CAPG, HIC1, HSPA5, DRD5, FADS2, NOX3, DNAJB6, CBS
